Gene lists read by software from the paper's tables and supplementary files (Rummagene). Names were converted to human gene symbols, whatever the organism studied; row order is not kept.

Genes (6): GAPDH BAX KRAS MAP2K7 CASP3 BRAF
Column: 40360_2025_Article_1020.nxml-Table_1-Gene_name

Genes (14): MDM2 BCL2 PARP1 MMP9 CREBBP MAPK3 BAX BID GSK3B MAPK14 AKT1 JAK2 CASP3 MMP1
Column: 40360_2025_Article_1020.nxml-Table_2-Associated_protein

Genes (96): HTR1A SETD7 SFRP1 OPRD1 XIAP TACR2 KLK1 CAMK2D IRAK4 AKT1 GRM1 BAX KDR HRH3 CETP PARP1 OPRL1 CA2 BACE1 CA9 HTR6 BCL2 F2 PDE4D RHOA CENPE MAPK3 PROC KDM1A CCR3 OPRK1 KIF11 PRKCI CA1 PARP2 LIPG DPP9 GSK3B TYRO3 PDGFRB MAOA CMA1 MCHR1 TRPV1 F9 F10 DHODH CA12 SLC6A5 HTR2C EPHX2 MMP1 ADRA1A HTR2A AKT2 PTGS1 HDAC4 SCN10A MAP3K12 SLC6A2 CCR2 MERTK GPBAR1 ADRA1B HTR2B BID LCK DRD2 CD38 KARS1 ALOX5AP CASP3 FAP SIGMAR1 GRM2 CARM1 NR3C2 SLC6A9 UTS2R DPP7 CCRL2 APP JAK2 SCN5A SLC9A1 LSS CACNA1B SLC6A4 AKT3 DPP8 CASR AXL MAOB SYK AR DHFR
Column: 40360_2025_1020_MOESM1_ESM.xlsx-Sitagliptin_Targets-Unnamed_2

Genes (95): HDAC1 PRKCD DPP9 ERBB4 CSNK2A2 BLK PCK1 SHH PRKCE PRKCB IGF1R SIRT1 DPP7 CHRM1 BRD9 EZH2 MMP9 INSR PIM1 DYRK1B PRKCQ BDKRB1 PRKCZ DRD1 TYRO3 RPS6KA3 ESR1 BRD4 BID FRK MAPKAPK2 BMX CDK4 SCN9A OPRM1 AKT1 SCN5A SMO AVPR1B ESR2 HTR1B BAX CCR4 FGFR1 IKBKB CCR8 CASP3 PRSS1 CTSS ALK HTR1D PIM3 CSNK2A1 CDK9 CDK2 OPRD1 MDM4 PRKCH TPSAB1 CTSK MET BAD PIK3CB ROCK1 ABL1 HRH4 FLT3 MDM2 AURKA CCNT1 AHCY MAPK14 F10 HTR2B BACE1 ERBB2 ALOX12 BDKRB2 CTSL PRKD1 BCL2 EPHA8 CECR2 GNRHR MCHR1 ROCK2 FAP RIPK3 HTR1F EPHB3 HTR2C F2 CREBBP PTAFR PIM2
Column: 40360_2025_1020_MOESM1_ESM.xlsx-Linagliptin_Targets-Unnamed_2

Genes (63): LCK PTGS1 MCHR1 F2 AKT3 PARP1 SFRP1 GSK3B SYK BCL2 CD38 ADRA1B EPHX2 PDE4D KDM1A AKT2 SLC6A9 TRPV1 KDR KLK1 CETP AR MAOB CMA1 MMP9 RHOA CCR2 MAOA XIAP CASP3 AKT1 MMP1 CA12 SETD7 HTR2C SLC9A1 CA9 DHFR CCRL2 IRAK4 SCN10A NR3C2 PRKCI PDGFRB CA1 PTGS2 HDAC4 CA2 KIF11 PARP2 MAPK3 HRH3 CENPE GPBAR1 FAP APP CASR BID TYRO3 HTR6 JAK2 AXL BAX
Column: 40360_2025_1020_MOESM1_ESM.xlsx-63_common_targets-_Sitagliptin-Unnamed_1

Genes (74): CSNK2A1 BDKRB2 TYRO3 AURKA ROCK2 PIM2 CASP3 ESR2 MDM2 ELANE GNRHR FLT3 HTR1D BMX AHCY TPSAB1 CHRM1 BAD BAX FAP CTSL BID ERBB4 F2 MAPKAPK2 HTR1B PRKCB BRD4 PIK3CB IGF1R EPHB3 MAPK14 PIM3 MCHR1 PRKD1 FGFR1 MMP1 AKT1 DPP4 CDK9 BCL2 CDK2 PIM1 ALK MET SMO HDAC1 CDK4 FRK PRSS1 HTR2C ALOX12 MMP9 CCR8 IKBKB PRKCE PRKCD CTSS EPHA8 BDKRB1 SHH PRKCQ SIRT1 ESR1 CSNK2A2 MDM4 CREBBP ROCK1 EZH2 INSR ABL1 BRD9 RPS6KA3 CTSK
Column: 40360_2025_1020_MOESM1_ESM.xlsx-75_common_targets-_Linagliptin-Unnamed_1

Genes (14): PDGFRB MAPK3 PARP1 MMP1 BID LCK KDR AKT1 JAK2 BAX CASP3 XIAP GSK3B HDAC4
Column: 40360_2025_1020_MOESM1_ESM.xlsx-10_common_Targets-_Sitagliptin-Unnamed_1

Genes (14): MAPK3 LCK PARP1 BAX CASP3 JAK2 PDGFRB KDR AKT1 MMP1 CD38 BID CCR2 GSK3B
Column: 40360_2025_1020_MOESM1_ESM.xlsx-10_common_Targets-_Sitagliptin-Unnamed_2

Genes (14): BAX GSK3B PARP1 MAPK3 LCK PDGFRB CASP3 CCR2 MAOA AKT1 JAK2 KDR BID MMP1
Column: 40360_2025_1020_MOESM1_ESM.xlsx-10_common_Targets-_Sitagliptin-Unnamed_3

Genes (14): BAX PARP1 CA9 F2 AKT1 MAOB GSK3B CASP3 CASR DHFR MMP1 JAK2 MAPK3 BID
Column: 40360_2025_1020_MOESM1_ESM.xlsx-10_common_Targets-_Sitagliptin-Unnamed_4

Genes (9): BAX AKT1 BID CASP3 MMP1 MAPK3 PARP1 JAK2 GSK3B
Column: 40360_2025_1020_MOESM1_ESM.xlsx-10_common_Targets-_Sitagliptin-Unnamed_8

Genes (15): SIRT1 BAX AKT1 CASP3 CREBBP EZH2 BCL2 CDK2 CDK4 IGF1R MDM2 HDAC1 MMP9 BID MAPK14
Column: 40360_2025_1020_MOESM1_ESM.xlsx-9_common_Targets-_Linagliptin-Unnamed_1

Genes (14): MAPK14 HDAC1 IGF1R CDK2 SIRT1 MMP9 BCL2 BAX CREBBP CASP3 AKT1 MDM2 EZH2 BID
Column: 40360_2025_1020_MOESM1_ESM.xlsx-9_common_Targets-_Linagliptin-Unnamed_2; 40360_2025_1020_MOESM1_ESM.xlsx-9_common_Targets-_Linagliptin-Unnamed_3

Genes (15): AKT1 MAPK14 BAX BCL2 ELANE CREBBP INSR MMP9 BID ABL1 CTSS CASP3 F2 FGFR1 MDM2
Column: 40360_2025_1020_MOESM1_ESM.xlsx-9_common_Targets-_Linagliptin-Unnamed_4

Genes (9): BAX BCL2 MDM2 MAPK14 CREBBP CASP3 AKT1 BID MMP9
Column: 40360_2025_1020_MOESM1_ESM.xlsx-9_common_Targets-_Linagliptin-Unnamed_8

Paper: PMC12687489
